Paper: PMC3902429
Source: Rummagene, which extracts columns of genes from supplementary tables. Genes are given as human symbols even where the study used another organism, and not in the table's order.

Column: 1471-2164-14-930-S4.xlsx-Validated_Genes-Gene_ID
Caption: Biosystems (Carlsbad, CA, USA) (for the full list of validated genes see Additional file **4**)  Additional file 4: Table S4Contains the genes validated with the Fluidigm GEx PCR array and the used TaqMan assays  Click here for file
Genes (18): AOC1, CAMK2B, CAMK2G, CAMK2N2, CNR1, GRIA3, GRIN2B, HSD11B1, IGF2, NR2F6, NRG1, P2RY6, PLA2G2C, PPIA, SIPA1L1, SLC38A5, SYT8, TAP1
